Source: Rummagene, which extracts columns of genes from supplementary tables. Genes are given as human symbols even where the study used another organism, and not in the table's order.

Genes (9): BTK FGFR2 FGFR3 FGFR4 CDK4 MET EGFR FGFR1 FLT3
Column: mmc2.xlsx-Table_S1-Unnamed_2

Genes (8): CNR1 OPRM1 OPRD1 CNR2 GRM5 CCR2 TACR1 OPRK1
Column: mmc3.xlsx-Table_S2-Table_S2_Summary_of_literature-reported_evidence_for_13_pain-associated_GPCRs

Paper: PMC11573792
